Gene lists read by software from the paper's tables and supplementary files (Rummagene). Names were converted to human gene symbols, whatever the organism studied; row order is not kept.

Genes (9): AK4, B4GALT1, B4GALT4, CHST6, CLDN9, GMPPB, GPC1, PC, SRD5A3
Column: 12935_2019_Article_1001.nxml--mRNA; 12935_2019_Article_1001.nxml--Ensemble_ID
Caption: significant mRNAs combinations. Nine mRNAs (CLDN9, B4GALT1, GMPPB, B4GALT4, AK4, CHST6, PC, GPC1, and SRD5A**3**)  The detailed information of nine prognostic mRNAs significantly associated with overall survival in patients with endometrial cancerENSG00000213937ENSG00000086062ENSG00000173540ENSG00000121578ENSG00000162433ENSG00000183196ENSG00000173599ENSG00000063660ENSG00000128039

Genes (10): AK4, B4GALT1, B4GALT4, CHST6, CLDN9, GAPDH, GMPPB, GPC1, PC, SRD5A3
Column: 12935_2019_1001_MOESM1_ESM.docx-0-Gene_Name
Caption: 2−ΔΔCt method was used to calculate fold-changes. Primer sequences are listed in Additional file **1**  Additional file 1: Table S1. Primer sequence

Paper: PMC6857303
